Source: Rummagene, which extracts columns of genes from supplementary tables. Genes are given as human symbols even where the study used another organism, and not in the table's order.

Genes (20): ADH1C, ADRA1A, ADRA1B, ADRB2, CHRM1, CHRM3, CHRNA2, GABRA1, JUN, KCNH2, LYZ, MAOB, PGR, PPARG, PTGS1, PTGS2, RXRA, SCN5A, SLC6A3, SLC6A4
Column: WJCC-10-7674.nxml--Unnamed_1
Caption: Cytoscape 3.7.**2**  Degree information of compounds and targetsOPRM1BCL2BAXCASP9CASP3CASP8PRKCAPON1NOS2ESR1ARESR2MAPK14GSK3BPRSS1CCNA2ACHEIL4NR3C2ADRA2AAKR1B1PLAULTA4HADRB1

Genes (24): ACHE, ADRA2A, ADRB1, AKR1B1, AR, BAX, BCL2, CASP3, CASP8, CASP9, CCNA2, ESR1, ESR2, GSK3B, IL4, LTA4H, MAPK14, NOS2, NR3C2, OPRM1, PLAU, PON1, PRKCA, PRSS1
Column: WJCC-10-7674.nxml--Unnamed_4
Caption: Cytoscape 3.7.**2**  Degree information of compounds and targetsOPRM1BCL2BAXCASP9CASP3CASP8PRKCAPON1NOS2ESR1ARESR2MAPK14GSK3BPRSS1CCNA2ACHEIL4NR3C2ADRA2AAKR1B1PLAULTA4HADRB1

Paper: PMC9372848
